Paper: PMC5946912
Source: Rummagene, which extracts columns of genes from supplementary tables. Genes are given as human symbols even where the study used another organism, and not in the table's order.

Column: jiy086_suppl_supplementary-material.docx-0-Gene; jiy086.nxml--Gene
Caption: 1.5 y for severe patients; 9.7 ± 4.3 for nonsevere patients (Table 1 and **Supplementary Material 1**)  Click here for additional data file
Genes (16): ARG1, ASAP2, CAVIN2, CD40LG, E2F7, EGR3, ENKUR, HP, JUNB, LRP1, MGAM, MPO, MYB, PGD, PPBP, TCF7
